Paper: PMC12753587
Source: Rummagene, which extracts columns of genes from supplementary tables. Genes are given as human symbols even where the study used another organism, and not in the table's order.

Column: 12672_2025_4128_MOESM4_ESM.docx-0-Name
Genes (5): ACSL4 GPX4 NOX1 PTBP1 SLC7A11
